Paper: PMC4771175 (part 17 of 21)
Source: Rummagene, which extracts columns of genes from supplementary tables. Genes are given as human symbols even where the study used another organism, and not in the table's order.

Column: pcbi.1004765.s016.xlsx-A_Reactome_gene_lists-Unnamed_411
Genes (24): CRAT, CSF2RB, FBXO27, INHBB, KISS1, LAMTOR3, NCF2, NCOA3, NEU2, NOTCH2, OR13F1, OR8U1, PSMA2, RAD1, RAP1B, RASA4, RASGRP4, SLC2A7, TAOK1, TAS2R60, TIAM1, TRPC7, XPC, ZNF556

Column: pcbi.1004765.s016.xlsx-A_Reactome_gene_lists-Unnamed_412
Genes (24): CREBBP, CSH1, FBXO3, INHBC, KISS1R, LAT, NCF4, NCOA6, NEU3, NOTCH3, OR13G1, OR8U8, PSMA3, RAD17, RAPGEF3, RASAL1, RBX1, SLC2A8, TAS2R7, TFDP1, TIAM2, UBA52, XRCC4, ZNF557

Column: pcbi.1004765.s016.xlsx-A_Reactome_gene_lists-Unnamed_413
Genes (24): CRLS1, CSK, FBXO4, INHBE, KIT, LAT2, NCK1, NCOR1, NEU4, NOTCH4, OR13H1, OR8U9, PSMA4, RAD21, RAPGEF4, RASAL2, RDX, SLC2A9, TAS2R8, TFDP2, TLN1, UBB, YKT6, ZNF558

Column: pcbi.1004765.s016.xlsx-A_Reactome_gene_lists-Unnamed_414
Genes (22): CROT, CSN2, FBXO44, INS, KITLG, LBP, NCOR2, NCR1, NFYA, NPPA, OR13J1, PSMA5, RAD50, RASAL3, RASGRP1, RGMA, SLC30A1, TAS2R9, TK2, TNRC6A, UBC, ZNF559

Column: pcbi.1004765.s016.xlsx-A_Reactome_gene_lists-Unnamed_415
Genes (23): CRYL1, CSNK1A1, FBXO6, ISL1, KL, LCK, NCR2, NCSTN, NFYB, NR0B1, OR14A16, OR9A2, PSMA6, RAD51, RASGEF1A, RASGRP2, RGMB, SLC30A2, TBXA2R, TMPO, TNRC6B, UTS2, ZNF560

Column: pcbi.1004765.s016.xlsx-A_Reactome_gene_lists-Unnamed_416
Genes (23): CRYM, CSNK1E, FBXW11, ITM2B, KLB, LCP2, NCR3, NEFL, NFYC, NR0B2, OR14A2, OR9A4, PSMA7, RAD51C, RASGRF1, RBSN, RHOA, SLC30A3, TNRC6C, TOP2A, TRH, UTS2B, ZNF561

Column: pcbi.1004765.s016.xlsx-A_Reactome_gene_lists-Unnamed_417
Genes (23): CS, CSNK1G2, FBXW7, KDELR3, KNG1, LGALS3, NCR3LG1, NEO1, NPAS2, NR1D1, OR14C36, OR9G1, PSMA8, RAD9A, RASGRF2, RCOR1, RHOB, SLC30A5, TPR, TRAF6, TRHR, UTS2R, ZNF562

Column: pcbi.1004765.s016.xlsx-A_Reactome_gene_lists-Unnamed_418
Genes (23): CSAD, CSNK2A1, FBXW8, KHSRP, KRAS, LGMN, NEDD4, NEUROD1, NPC1L1, NR1D2, OR14I1, OR9G4, PSMB1, RAD9B, RASGRP1, RHOA, RHOC, SLC30A6, TRAT1, TSHB, TUBA1A, VCL, ZNF563

Column: pcbi.1004765.s016.xlsx-A_Reactome_gene_lists-Unnamed_419
Genes (23): CSGALNACT1, CSNK2A2, FCER1A, KIF13A, KSR1, LIMK1, NEDD4L, NEUROG3, NR1D1, NR1H2, OR14J1, OR9G9, PSMB10, RAE1, RASGRP3, RHOB, RHOG, SLC30A7, TRIB3, TSHR, TUBA4A, VWF, ZNF564

Column: pcbi.1004765.s016.xlsx-A_Reactome_gene_lists-Unnamed_420
Genes (23): CSGALNACT2, CSNK2B, FCER1G, KIF5A, KSR2, LRRFIP1, NF1, NFKB1, NR1H3, NR1H4, OR14K1, OR9I1, PSMB11, RANBP2, RASGRP4, RHOG, RND1, SLC30A8, TRIO, TUBB, UTS2, WDR83, ZNF565

Column: pcbi.1004765.s016.xlsx-A_Reactome_gene_lists-Unnamed_421
Genes (23): CSNK1G2, CTBP1, FCGR1A, KIF5B, LAMTOR2, LY86, NFASC, NFKBIA, NR1H4, NRF1, OR14L1, OR9K2, PSMB2, RANGAP1, RBX1, ROBO1, S100A10, SLC31A1, TSC2, TUBB4A, UTS2B, XCL1, ZNF566

Column: pcbi.1004765.s016.xlsx-A_Reactome_gene_lists-Unnamed_422
Genes (22): CSPG4, CTBP2, KIF5C, LAMTOR3, LY96, NFKB1, NFKBIB, NR1I2, NSDHL, OR1A1, OR9Q1, PSMB3, RB1, RELA, ROBO2, SCG3, SLC32A1, TUBB4B, UBA52, UTS2R, XCL2, ZNF567

Column: pcbi.1004765.s016.xlsx-A_Reactome_gene_lists-Unnamed_423
Genes (23): CSPG5, CTNNA1, FCGR2A, KIFC3, LAT, LYN, NFKBIE, NGEF, NR1I3, OCRL, OR1A2, OR9Q2, PSMB4, RBBP4, RELB, ROBO3, SELE, SLC33A1, TUBG1, UBB, WNT1, XCR1, ZNF568

Column: pcbi.1004765.s016.xlsx-A_Reactome_gene_lists-Unnamed_424
Genes (22): CCN2, CTNNB1, FCGR2B, KLF4, LHB, MALT1, NKX2-2, NPEPPS, NR2C1, OLAH, OR1B1, PSMB5, RBBP7, RIPK2, ROCK1, SELL, SLC34A1, TUBG2, UBC, WNT10A, YWHAB, ZNF569

Column: pcbi.1004765.s016.xlsx-A_Reactome_gene_lists-Unnamed_425
Genes (21): CTH, CTNNBIP1, FCGR3A, KLHDC3, LHCGR, MAP2K1, NKX6-1, NR2C2, NR4A1, OR1C1, OSBP, PSMB6, RBBP8, RNASEL, ROCK2, SELP, SLC34A2, TUBGCP2, VAV1, WNT10B, ZNF570

Column: pcbi.1004765.s016.xlsx-A_Reactome_gene_lists-Unnamed_426
Genes (20): CTNND1, CTPS1, FCN1, KLK1, LPAR1, MAP2K2, NODAL, NR2C2AP, NRAS, OR1D2, OXCT1, PSMB7, RBL1, RPS27A, SELPLG, SLC34A3, TUBGCP3, VAV2, WNT11, ZNF571

Column: pcbi.1004765.s016.xlsx-A_Reactome_gene_lists-Unnamed_427
Genes (21): CTPS2, CTTN, FCN2, KLK13, LPAR2, MAP2K3, NOTCH1, NR2E1, NRG1, OR1D4, P4HB, PSMB8, RBL2, RPS6KA1, RSAD2, SERPINA1, SLC35A1, TUBGCP4, VAV3, WNT16, ZNF573

Column: pcbi.1004765.s016.xlsx-A_Reactome_gene_lists-Unnamed_428
Genes (21): CTRB1, CUL1, FCN3, KLK2, LPAR3, MAP2K4, NR2E3, NR2F2, NRG2, OR1D5, PCCA, PSMB9, RCC2, RPS6KA2, SAMHD1, SERPINA5, SLC35A2, TUBGCP5, VCL, WNT2, ZNF577

Column: pcbi.1004765.s016.xlsx-A_Reactome_gene_lists-Unnamed_429
Genes (21): CTRB2, CUL3, FGA, KLK3, LPAR4, MAP2K6, NR2F1, NR5A1, NRG3, OR1E1, PCCB, PSMC1, REC8, RPS6KA3, SEH1L, SERPINB2, SLC35A3, TUBGCP6, VWF, WNT2B, ZNF582

Column: pcbi.1004765.s016.xlsx-A_Reactome_gene_lists-Unnamed_430
Genes (21): CTRC, CUL5, FGB, LDHD, LPAR5, MAP2K7, NR2F6, NR5A2, NRG4, OR1E2, PCYT1A, PSMC2, RFC1, RPS6KA4, SERPINB6, SH2B1, SLC35B2, TYMS, WDR83, WNT3, ZNF583

Column: pcbi.1004765.s016.xlsx-A_Reactome_gene_lists-Unnamed_431
Genes (20): CTSA, CX3CL1, FGF1, LEP, LPAR6, MAP3K1, NR3C1, NR6A1, ORAI1, PCYT1B, PSMC3, RFC2, RPS6KA5, SERPINB8, SHC1, SLC35B3, UBA52, WNT3A, YWHAB, ZNF584

Column: pcbi.1004765.s016.xlsx-A_Reactome_gene_lists-Unnamed_432
Genes (21): CUBN, CX3CR1, FGF10, LHB, LTB4R, MAP3K11, NR3C2, NRAS, OR1F1, OSBPL1A, PCYT2, PSMC4, RFC3, RPS6KA6, SERPINC1, SHC2, SLC35B4, UBB, WNT4, YWHAE, ZNF585A

Column: pcbi.1004765.s016.xlsx-A_Reactome_gene_lists-Unnamed_433
Genes (19): CXCL1, CYB5A, FGF16, LMAN1, LTB4R2, MAP3K14, NR4A1, NRCAM, OSCAR, PDSS1, PSMC5, RFC4, RRAS, SERPIND1, SHC3, SLC35C1, UBC, WNT5A, ZNF585B

Column: pcbi.1004765.s016.xlsx-A_Reactome_gene_lists-Unnamed_434
Genes (19): CXCL10, CYB5R3, FGF17, LMAN1L, MAP2K1, MAP3K7, NR4A2, NRG1, PAG1, PDSS2, PSMC6, RFC5, SCN10A, SERPINE1, SKP1, SLC35D1, UBE2C, WNT6, ZNF586

Column: pcbi.1004765.s016.xlsx-A_Reactome_gene_lists-Unnamed_435
Genes (20): COP1, CXCL11, CYC1, FGF18, LMAN2, MAP2K2, MAP3K8, NR4A3, NRG2, OR1G1, PAK1, PEMT, PSMD1, SCN11A, SERPINE2, SLC35D2, SOCS1, UBE2D1, WNT7A, ZNF587

Column: pcbi.1004765.s016.xlsx-A_Reactome_gene_lists-Unnamed_436
Genes (20): CXCL12, CYCS, FGF19, LMAN2L, MAP3K11, MAPK1, NR5A1, NRG3, OR1I1, PAK2, PEX11A, PSMD10, RNF168, SCN1A, SERPINF2, SLC36A1, SOCS2, UBE2E1, WNT7B, ZNF589

Column: pcbi.1004765.s016.xlsx-A_Reactome_gene_lists-Unnamed_437
Genes (20): CXCL13, CYGB, FGF2, LMCD1, MAPK1, MAPK10, NR5A2, NRG4, OR1J1, PAK3, PGS1, PSMD11, RNF8, SCN1B, SERPING1, SLC36A2, SOCS3, USO1, WNT8A, ZNF595

Column: pcbi.1004765.s016.xlsx-A_Reactome_gene_lists-Unnamed_438
Genes (20): CXCL16, CYP11A1, FGF20, LMNA, MAPK11, MAPK3, NR6A1, NRP1, OR1J2, PHOSPHO1, PRKN, PSMD12, RPA1, SCN2A, SH2B1, SLC37A4, SOS1, VRK1, WNT8B, ZNF596

Column: pcbi.1004765.s016.xlsx-A_Reactome_gene_lists-Unnamed_439
Genes (20): CXCL2, CYP11B1, FGF22, LONP2, MAPK12, MAPK7, NRBF2, NRP2, OR1J4, PDCD1, PHYH, PSMD13, RPA2, SCN2B, SH2B2, SLC38A1, SP100, VRK2, WNT9A, ZNF597

Column: pcbi.1004765.s016.xlsx-A_Reactome_gene_lists-Unnamed_440
Genes (20): CXCL3, CYP11B2, FGF23, LTF, MAPK13, MARK3, NRBP1, NRTN, OR1K1, PDCD1LG2, PI4K2A, PSMD14, RPA3, SCN3A, SH2B3, SLC38A2, SPRED1, WAPL, WNT9B, ZNF599

Column: pcbi.1004765.s016.xlsx-A_Reactome_gene_lists-Unnamed_441
Genes (20): CXCL5, CYP17A1, FGF3, LYZ, MAPK14, MC1R, NSUN2, NTN1, OR1L1, PDGFA, PI4K2B, PSMD2, RPA4, SCN3B, SHC1, SLC38A3, SPRED2, WEE1, XCL1, ZNF600

Column: pcbi.1004765.s016.xlsx-A_Reactome_gene_lists-Unnamed_442
Genes (20): CXCL6, CYP19A1, FGF4, MAGT1, MAPK3, MC2R, NT5C3B, NTN3, OR1L3, PDGFB, PI4KA, PSMD3, RPS27, SCN4A, SIN3A, SLC38A4, SPRED3, XCL2, XPO1, ZNF605

Column: pcbi.1004765.s016.xlsx-A_Reactome_gene_lists-Unnamed_443
Genes (20): CXCL8, CYP1A1, FGF5, MAN1A1, MAPK7, MC3R, NTN4, NUDT21, OR1L4, PDGFRA, PI4KB, PSMD4, RPS27A, SCN4B, SIRPA, SLC38A5, SPTA1, XCR1, YWHAE, ZNF606

Column: pcbi.1004765.s016.xlsx-A_Reactome_gene_lists-Unnamed_444
Genes (20): CXCL9, CYP1A2, FGF6, MAN1A2, MAPK8, MC4R, NUMB, NUP107, OR1L6, PDGFRB, PIK3C2A, PSMD5, RRM2, SCN5A, SIRPG, SLC39A1, SPTAN1, XK, YWHAG, ZNF607

Column: pcbi.1004765.s016.xlsx-A_Reactome_gene_lists-Unnamed_445
Genes (19): CXCR1, CYP1B1, FGF7, MAN1B1, MAPK9, MC5R, NUP133, ONECUT1, OR1L8, PDIA3, PIK3C2B, PSMD6, RSF1, SCN7A, SLC16A1, SLC39A10, SPTB, ZNF610, ZW10

Column: pcbi.1004765.s016.xlsx-A_Reactome_gene_lists-Unnamed_446
Genes (19): CXCR2, CYP21A2, FGF8, MAN1C1, MAPKAP1, MCF2, NUP153, ONECUT3, OR1M1, PDPK1, PIK3C2G, PSMD7, RUVBL1, SCN8A, SLC16A3, SLC39A14, SPTBN1, ZNF611, ZWILCH

Column: pcbi.1004765.s016.xlsx-A_Reactome_gene_lists-Unnamed_447
Genes (19): CXCR3, CYP24A1, FGF9, MAN2A1, MAPKAPK2, MCF2L, NUP155, OR1N1, PAK1, PHLPP1, PIK3C3, PSMD8, RUVBL2, SCN9A, SLC16A8, SLC39A2, SPTBN2, ZNF613, ZWINT

Column: pcbi.1004765.s016.xlsx-A_Reactome_gene_lists-Unnamed_448
Genes (18): CXCR4, CYP26A1, FGFR1, MAN2A2, MAPKAPK3, MCHR1, NUP160, OR1N2, PAK2, PHLPP2, PIK3CA, PSMD9, SDC2, SDCCAG8, SLC39A3, SLC3A2, SPTBN4, ZNF614

Column: pcbi.1004765.s016.xlsx-A_Reactome_gene_lists-Unnamed_449
Genes (17): CXCR5, CYP26B1, FGFR2, MANEA, MARK3, MCHR2, NUP188, PAK3, PIK3AP1, PIK3CB, PSME1, SDCBP, SEC13, SLC39A4, SLC7A10, SPTBN5, ZNF615

Column: pcbi.1004765.s016.xlsx-A_Reactome_gene_lists-Unnamed_450
Genes (18): CXCR6, CYP26C1, FGFR3, MASP1, MBOAT4, MGLL, NUP205, OR1Q1, PAK4, PIK3CA, PIK3CD, PSME2, SEH1L, SEMA3A, SLC39A5, SLC7A11, SQSTM1, ZNF616

Column: pcbi.1004765.s016.xlsx-A_Reactome_gene_lists-Unnamed_451
Genes (18): CXXC4, CYP27A1, FGFR4, MASP2, MBTPS1, MLN, NUP210, OR1S1, PAK6, PIK3CB, PIK3CG, PSME3, SEMA3E, SET, SLC39A6, SLC7A5, SRC, ZNF619

Column: pcbi.1004765.s016.xlsx-A_Reactome_gene_lists-Unnamed_452
Genes (18): CYBA, CYP27B1, FGG, KMT5A, MAVS, MBTPS2, MLNR, NUP214, OR1S2, PAK5, PIK3CD, PIK3R1, PSME4, SEMA4A, SLC39A7, SLC7A6, STAT1, ZNF620

Column: pcbi.1004765.s016.xlsx-A_Reactome_gene_lists-Unnamed_453
Genes (18): CGAS, CYBB, CYP2A13, FGR, MCFD2, MMP3, NUP35, OR2A1, PAQR3, PIK3R1, PIK3R2, PSMF1, SEMA4D, SFI1, SLC39A8, SLC7A7, STAT2, ZNF621

Column: pcbi.1004765.s016.xlsx-A_Reactome_gene_lists-Unnamed_454
Genes (17): CYFIP1, CYP2A6, FLNB, MBL2, MDC1, NUP37, OR2A12, PAX4, PIK3R2, PIK3R3, PTPN11, SEMA5A, SFN, SLC3A1, SLC7A8, STAT3, ZNF624

Column: pcbi.1004765.s016.xlsx-A_Reactome_gene_lists-Unnamed_455
Genes (18): CYFIP2, CYP2A7, FN1, MDM2, MFGE8, MTNR1A, NUP43, OR2A14, PAX6, PIK3R3, PIK3R4, RAC1, SEMA6A, SGO1, SLC3A2, SLC7A9, STAT5A, ZNF625

Column: pcbi.1004765.s016.xlsx-A_Reactome_gene_lists-Unnamed_456
Genes (18): CYLD, CYP2B6, FOS, MEF2A, MGAT1, MTNR1B, NUP50, OR2A2, PBX1, PIK3R5, PJA1, RAE1, SEMA6D, SGO2, SLC40A1, SLC8A1, STAT5B, ZNF626

Column: pcbi.1004765.s016.xlsx-A_Reactome_gene_lists-Unnamed_457
Genes (18): CYP26A1, CYP2C18, FOXO1, MEF2C, MGAT2, NCAM1, NUP54, OR2A25, PCK1, PIK3R6, PJA2, RAN, SEMA7A, SKA1, SLC41A1, SLC8A2, SUMO1, ZNF627

Column: pcbi.1004765.s016.xlsx-A_Reactome_gene_lists-Unnamed_458
Genes (18): CYP26B1, CYP2C19, FOXO3, MEFV, MGAT3, NEFL, NUP62, OR2A4, PCSK6, PIKFYVE, PLCG1, RANBP1, SH3GL2, SKA2, SLC41A2, SLC8A3, SYK, ZNF641

Column: pcbi.1004765.s016.xlsx-A_Reactome_gene_lists-Unnamed_459
Genes (17): CYP26C1, CYP2C8, FOXO4, MGAT4A, NET1, NUP85, OR2A5, PDGFA, PIP4K2A, PLCG2, RANBP2, SHB, SKP1, SLC43A1, SOD1, SYNGAP1, ZNF649

Column: pcbi.1004765.s016.xlsx-A_Reactome_gene_lists-Unnamed_460
Genes (17): CYP2C9, CYSLTR1, FRS2, MGAT4B, NF1, NUP88, OR2A7, PDGFB, PIP4K2B, PPP2CA, RANGAP1, SHC1, SKP2, SLC43A2, SOS1, TAB1, ZNF655

Column: pcbi.1004765.s016.xlsx-A_Reactome_gene_lists-Unnamed_461
Genes (18): CYP2D6, CYSLTR2, FRS3, MGAT4C, MLST8, NGEF, NUP93, OR2AE1, PDGFRA, PIP5K1A, PPP2CB, RBP1, SHC2, SLC44A1, SMARCA5, SPARC, TAB2, ZNF658

Column: pcbi.1004765.s016.xlsx-A_Reactome_gene_lists-Unnamed_462
Genes (17): CYP2E1, DAAM1, FYB1, MGAT5, MOV10, NMB, NUP98, OR2AG1, PDGFRB, PIP5K1B, PPP2R1A, RBP4, SHC3, SLC44A2, SMC1A, SPN, TAB3

Column: pcbi.1004765.s016.xlsx-A_Reactome_gene_lists-Unnamed_463
Genes (18): CYP2F1, DAB2IP, FYN, MIA3, MRE11, NMBR, NUP58, OR2AG2, PDX1, PIP5K1C, PPP2R1B, RBPJ, SIAH1, SLC44A3, SMC1B, SRC, TEC, ZNF660

Column: pcbi.1004765.s016.xlsx-A_Reactome_gene_lists-Unnamed_464
Genes (18): CYP2J2, DACT1, FZR1, MLEC, MS4A2, NMS, NUP42, OR2AJ1, PEA15, PISD, PPP2R5A, RBX1, SIAH2, SLC44A4, SMC2, SRGN, TEK, ZNF662

Column: pcbi.1004765.s016.xlsx-A_Reactome_gene_lists-Unnamed_465
Genes (18): CYP2R1, DAGLA, GAB1, MME, MTOR, NMU, NXF1, OR2AK2, PEBP1, PITPNB, PPP2R5B, RCC1, SLC44A5, SLIT1, SMC3, STIM1, TLN1, ZNF664

Column: pcbi.1004765.s016.xlsx-A_Reactome_gene_lists-Unnamed_466
Genes (18): CYP2S1, DAGLB, GAB2, MMP1, MYD88, NMUR1, OR2AP1, OSGEP, PFN1, PLA2G10, PPP2R5C, RELA, SLC46A1, SLIT2, SMC4, STX4, TNF, ZNF665

Column: pcbi.1004765.s016.xlsx-A_Reactome_gene_lists-Unnamed_467
Genes (18): CYP2U1, DEPDC1B, GAN, MMP2, MYH2, NMUR2, OR2AT4, PABPC1, PFN2, PLA2G12A, PPP2R5D, RICTOR, SLC47A1, SLIT3, SPC24, STXBP3, TNFRSF11A, ZNF667

Column: pcbi.1004765.s016.xlsx-A_Reactome_gene_lists-Unnamed_468
Genes (18): CYP2W1, DEPDC7, GBP1, MOGS, MYH9, NPB, OR2B11, PABPN1, PHB1, PLAAT3, PPP2R5E, RLBP1, SLC47A2, SOS1, SPC25, SYK, TNFRSF11B, ZNF668

Column: pcbi.1004765.s016.xlsx-A_Reactome_gene_lists-Unnamed_469
Genes (18): CYP39A1, DERL2, GBP2, MPDU1, MYO10, NPBWR1, OR2B2, PAIP1, PIP5K1C, PLA2G1B, PRKACA, RNF43, SLC4A1, SOS2, SPDL1, TBXA2R, TNFRSF12A, ZNF669

Column: pcbi.1004765.s016.xlsx-A_Reactome_gene_lists-Unnamed_470
Genes (18): CYP3A4, DGKA, GBP3, MPI, MYO1C, NPBWR2, OR2B3, PAN2, PITPNA, PLA2G2A, PRKACB, RNGTT, SLC4A10, SPO11, SPRED1, TEK, TNFRSF13B, ZNF670

Column: pcbi.1004765.s016.xlsx-A_Reactome_gene_lists-Unnamed_471
Genes (18): CYP3A43, DGKB, GBP4, MTX1, MYO5A, NPFF, OR2B6, PAN3, PKLR, PLA2G2D, PRKACG, RNMT, SLC4A2, SPRED2, SSNA1, TF, TNFRSF13C, ZNF671

Column: pcbi.1004765.s016.xlsx-A_Reactome_gene_lists-Unnamed_472
Genes (18): CYP3A5, DGKD, GBP5, MTX2, MYO9B, NPFFR1, OR2B8, PAPOLA, PLA2G2E, PLCG1, PRKCB, RPL10, SLC4A3, SPRED3, STAG1, TFPI, TNFRSF14, ZNF675

Column: pcbi.1004765.s016.xlsx-A_Reactome_gene_lists-Unnamed_473
Genes (18): CYP3A7, DGKE, GBP6, MUC1, NCAM1, NPFFR2, OR2C1, PARN, PLA2G2F, PLIN1, PRKCQ, RPL10A, SLC4A4, SPTA1, STAG2, TGFB1, TNFRSF17, ZNF676

Column: pcbi.1004765.s016.xlsx-A_Reactome_gene_lists-Unnamed_474
Genes (18): CYP46A1, DGKG, GBP7, MUC12, NCK1, NPS, OR2C3, PARP1, PLA2G3, PLXNA1, PRKG1, RPL11, SLC4A5, SPTAN1, STAG3, TGFB2, TNFRSF18, ZNF677

Column: pcbi.1004765.s016.xlsx-A_Reactome_gene_lists-Unnamed_475
Genes (17): CYP4A11, DGKH, GH1, MUC13, NCKAP1, NPSR1, OR2D2, PARS2, PLA2G4A, PLXNA2, PSMA1, RPL12, SLC4A7, SPTB, TGFB3, TNFRSF1A, ZNF678

Column: pcbi.1004765.s016.xlsx-A_Reactome_gene_lists-Unnamed_476
Genes (18): CYP4A22, DGKI, GH2, MUC15, NCKAP1L, NPW, OR2D3, PATL1, PLA2G4B, PLXNA3, PSMA2, RPL13, SLC4A8, SPTBN1, SUMO1, THBD, TNFRSF1B, ZNF679

Column: pcbi.1004765.s016.xlsx-A_Reactome_gene_lists-Unnamed_477
Genes (18): CYP4B1, DGKK, GHR, MUC16, NCKIPSD, NPY, OR2F1, PCBP1, PLA2G4C, PLXNA4, PSMA3, RPL13A, SLC4A9, SPTBN2, SUN1, THBS1, TNFRSF25, ZNF680

Column: pcbi.1004765.s016.xlsx-A_Reactome_gene_lists-Unnamed_478
Genes (17): CYP4F11, DGKQ, MUC17, NCR2, NPY1R, OR2F2, PCBP2, PLA2G4D, PLXNB1, PSMA4, RPL14, SLC5A1, SPTBN4, SUN2, THPO, TNFRSF4, ZNF681

Column: pcbi.1004765.s016.xlsx-A_Reactome_gene_lists-Unnamed_479
Genes (18): CYP4F12, DGKZ, GRAP2, MUC19, NEFL, NPY2R, OR2G2, PCF11, PLA2G4E, PLXNB3, PSMA5, RPL15, SLC5A11, SPTBN5, SYCE1, TIMP1, TNFRSF6B, ZNF682

Column: pcbi.1004765.s016.xlsx-A_Reactome_gene_lists-Unnamed_480
Genes (18): CYP4F2, DHH, GRB2, MUC2, NF1, NPY4R, OR2G3, PDCD7, PLA2G4F, PLXNC1, PSMA6, RPL17, SLC5A2, SRC, SYCE2, TLN1, TNFSF11, ZNF684

Column: pcbi.1004765.s016.xlsx-A_Reactome_gene_lists-Unnamed_481
Genes (18): CYP4F22, DHRS3, GRIN1, MUC20, NFATC1, NPY5R, OR2G6, PGR, PLA2G5, PLXND1, PSMA7, RPL18, SLC5A3, SRGAP1, SYCP1, TMSB4X, TNFSF12, ZNF688

Column: pcbi.1004765.s016.xlsx-A_Reactome_gene_lists-Unnamed_482
Genes (18): CYP4F3, DHRS4, GRIN2A, MUC21, NFATC2, NRAS, OR2H1, PHAX, PLA2G6, POLR2A, PSMA8, RPL18A, SLC5A4, SRGAP2, SYCP2, TNFSF13, TP53, ZNF689

Column: pcbi.1004765.s016.xlsx-A_Reactome_gene_lists-Unnamed_483
Genes (18): CYP4F8, DHRS9, GRIN2B, MUC3A, NFATC3, NRG1, OR2H2, PHF1, PLB1, POLR2B, PSMB1, RPL19, SLC5A5, SRGAP3, SYCP3, TNFSF13B, TREM1, ZNF691

Column: pcbi.1004765.s016.xlsx-A_Reactome_gene_lists-Unnamed_484
Genes (18): CYP51A1, DIAPH1, GRIN2C, MUC3B, NFKB1, NRG2, OR2I1, PHF19, PLBD1, POLR2C, PSMB10, RPL21, SLC5A6, ST8SIA2, SYNE1, TNFSF14, TRPC3, ZNF692

Column: pcbi.1004765.s016.xlsx-A_Reactome_gene_lists-Unnamed_485
Genes (18): CYP7A1, DIAPH2, GRIN2D, MUC4, NFKB2, NRG3, OR2J1, PHF5A, PLD1, POLR2D, PSMB11, RPL22, SLC5A7, ST8SIA4, SYNE2, TNFSF15, TRPC6, ZNF696

Column: pcbi.1004765.s016.xlsx-A_Reactome_gene_lists-Unnamed_486
Genes (18): CYP7B1, DIAPH3, GSK3A, MUC5AC, NFKBIA, NRG4, OR2J2, PIWIL1, PLD2, POLR2E, PSMB2, RPL23, SLC5A8, SYNGAP1, TAOK1, TNFSF18, TRPC7, ZNF697

Column: pcbi.1004765.s016.xlsx-A_Reactome_gene_lists-Unnamed_487
Genes (18): CYP8B1, DISP2, GSK3B, MUC5B, NFKBIB, NTS, OR2J3, PIWIL2, PLD3, POLR2F, PSMB3, RPL23A, SLC5A9, TEK, TERF1, TNFSF4, TTN, ZNF699

Column: pcbi.1004765.s016.xlsx-A_Reactome_gene_lists-Unnamed_488
Genes (18): D2HGDH, DKK1, FASLG, GZMM, MUC6, NLRC4, NTSR1, OR2K2, PIWIL4, PLD4, POLR2G, PSMB4, RPL24, SLC6A1, TERF2, TIAM1, TUBA4A, ZNF70

Column: pcbi.1004765.s016.xlsx-A_Reactome_gene_lists-Unnamed_489
Genes (16): DKK2, MUC7, NLRC5, NTSR2, OR2L13, PLD6, POLR2H, PSMB5, RPL26, SLC6A11, TERF2IP, TKFC, TLN1, TNIP2, VAV1, ZNF700

Column: pcbi.1004765.s016.xlsx-A_Reactome_gene_lists-Unnamed_490
Genes (18): DAO, DKK4, HAVCR2, MUCL1, NLRP1, OBSCN, OR2L2, PLIN1, PLRG1, POLR2I, PSMB6, RPL26L1, SLC6A12, TERT, TOLLIP, TREM2, VAV2, ZNF701

Column: pcbi.1004765.s016.xlsx-A_Reactome_gene_lists-Unnamed_491
Genes (17): DBH, DLAT, HBEGF, MVD, NLRP3, OPN1LW, OR2L3, PLIN2, POLR1A, POLR2J, PSMB7, RPL27, SLC6A13, TEX12, TPR, TRIO, VAV3

Column: pcbi.1004765.s016.xlsx-A_Reactome_gene_lists-Unnamed_492
Genes (18): DBT, DLC1, HCK, MYDGF, NLRP4, OPN1MW, OR2L5, PLTP, POLR1B, POLR2K, PSMB8, RPL27A, SLC6A14, TEX15, TRAF2, TRPC1, VCL, ZNF703

Column: pcbi.1004765.s016.xlsx-A_Reactome_gene_lists-Unnamed_493
Genes (18): DCK, DLD, HCST, MYO5A, NLRX1, OPN1SW, OR2L8, PMVK, POLR1C, POLR2L, PSMB9, RPL28, SLC6A15, TFDP1, TRAF3, TRPC3, VEGFA, ZNF704

Column: pcbi.1004765.s016.xlsx-A_Reactome_gene_lists-Unnamed_494
Genes (18): DCN, DLG4, HECTD1, NANP, NOD1, OPN3, OR2M2, PNLIP, POLR1D, POU5F1, PSMC1, RPL29, SLC6A18, TFDP2, TRAF6, TRPC4, VEGFB, ZNF705A

Column: pcbi.1004765.s016.xlsx-A_Reactome_gene_lists-Unnamed_495
Genes (17): DCT, DLK1, HECTD3, NANS, NOD2, OPN4, OR2M3, PNLIPRP1, POLR1E, PSMC2, RPL3, SLC6A19, TINF2, TRIM10, TRPC5, VEGFC, ZNF705D

Column: pcbi.1004765.s016.xlsx-A_Reactome_gene_lists-Unnamed_496
Genes (17): DCTD, DLL1, HERC2, NAPA, NR4A1, OPN5, OR2M4, PNLIPRP2, POLR2A, PPARA, PSMC3, RPL30, SLC6A2, TK2, TRIM14, TRPC6, VPS45

Column: pcbi.1004765.s016.xlsx-A_Reactome_gene_lists-Unnamed_497
Genes (17): DCXR, DLL4, HERC5, NAPB, NRAS, OPRD1, OR2M5, PNPLA2, POLR2B, PPARG, PSMC4, RPL31, SLC6A20, TMPO, TRIM17, TRPC7, VWF

Column: pcbi.1004765.s016.xlsx-A_Reactome_gene_lists-Unnamed_498
Genes (18): DDAH1, DNAJB1, HGF, NAPG, NRG1, OPRK1, OR2M7, PNPLA3, POLR2C, PPARGC1A, PSMC5, RPL32, SLC6A3, TOP2A, TRIM2, TYROBP, WDR1, ZNF705G

Column: pcbi.1004765.s016.xlsx-A_Reactome_gene_lists-Unnamed_499
Genes (18): DDAH2, DNAL4, HLA-A, NAPSA, NRG2, OPRL1, OR2S2, PNPLA8, POLR2D, PPP2CA, PSMC6, RPL34, SLC6A5, TOP3A, TRIM21, UBA52, WEE1, ZNF706

Column: pcbi.1004765.s016.xlsx-A_Reactome_gene_lists-Unnamed_500
Genes (18): DDC, DNER, HLA-B, NAT8, NRG3, OPRM1, OR2T1, POLR2E, POMC, PPP2CB, PSMD1, RPL35, SLC6A6, TP53, TRIM22, UBB, YES1, ZNF707

Column: pcbi.1004765.s016.xlsx-A_Reactome_gene_lists-Unnamed_501
Genes (17): DECR1, DNM1, HLA-C, NRG4, OR10A2, OR2T10, PLPP1, POLR2F, PPP2R1A, PSMD10, RPL35A, SLC6A7, TP53BP1, TRIM25, UBC, YWHAZ, ZNF708

Column: pcbi.1004765.s016.xlsx-A_Reactome_gene_lists-Unnamed_502
Genes (18): DEGS1, DNM2, HLA-DMA, NSMCE3, OR10A3, OR2T11, OTUD5, PLPP3, POLR2G, PPP2R1B, PSMD11, RPL36, SLC6A9, TPR, TRIM26, UNC5A, ZFPM1, ZNF709

Column: pcbi.1004765.s016.xlsx-A_Reactome_gene_lists-Unnamed_503
Genes (18): DEGS2, DNM3, HLA-DMB, NEU1, OR10A4, OR2T12, P2RX7, PLPP2, POLR2H, PPP2R5A, PSMD12, RPL36A, SLC7A1, TRIM29, TUBA1A, UNC5B, ZFPM2, ZNF71

Column: pcbi.1004765.s016.xlsx-A_Reactome_gene_lists-Unnamed_504
Genes (17): DGAT1, DOCK1, HLA-DOA, NEU2, OR10A5, OR2T2, PAK1, POLR2I, PPARA, PPP2R5B, PSMD13, RPL37, SLC7A10, TRIM3, TUBA4A, UNC5C, ZNF710

Column: pcbi.1004765.s016.xlsx-A_Reactome_gene_lists-Unnamed_505
Genes (17): DGAT2, DRAP1, HLA-DOB, NEU3, OR10A6, OR2T27, PAK2, POLR2J, PPARD, PPP2R5C, PSMD14, RPL37A, SLC7A11, TRIM31, TUBB, UNC5D, ZNF711

Column: pcbi.1004765.s016.xlsx-A_Reactome_gene_lists-Unnamed_506
Genes (17): DGUOK, DRD1, HLA-DPA1, NEU4, OR10A7, OR2T29, PAK3, POLR2K, PPARG, PPP2R5D, PSMD2, RPL38, SLC7A2, TRIM34, TUBB4A, VASP, ZNF713

Column: pcbi.1004765.s016.xlsx-A_Reactome_gene_lists-Unnamed_507
Genes (17): DHCR24, DRD2, HLA-DPB1, NFYA, OR10AC1, OR2T3, PANX1, POLR2L, PPARGC1A, PPP2R5E, PSMD3, RPL39, SLC7A3, TRIM35, TUBB4B, VAV2, ZNF714

Column: pcbi.1004765.s016.xlsx-A_Reactome_gene_lists-Unnamed_508
Genes (17): DHCR7, DRD3, HLA-DQA1, NFYB, OR10AD1, OR2T33, PAQR3, POLR3A, PPARGC1B, PPP5C, PSMD4, RPL3L, SLC7A5, TRIM38, TUBG1, VAV3, ZNF716

Column: pcbi.1004765.s016.xlsx-A_Reactome_gene_lists-Unnamed_509
Genes (17): DHFR, DRD4, HLA-DQA2, NFYC, OR10AG1, OR2T34, PCBP2, POLR3B, PPM1L, PRDM14, PSMD5, RPL4, SLC7A6, TRIM45, TUBG2, VCL, ZNF717

Column: pcbi.1004765.s016.xlsx-A_Reactome_gene_lists-Unnamed_510
Genes (17): DHFR2, DRD5, HLA-DQB1, NOP56, OR10C1, OR2T35, PDE1A, POLR3C, PPP1CA, PRKCQ, PSMD6, RPL41, SLC7A7, TRIM46, TUBGCP2, VEGFA, ZNF718

Column: pcbi.1004765.s016.xlsx-A_Reactome_gene_lists-Unnamed_511
Genes (17): DHODH, DSN1, HLA-DQB2, KRABD5, NPL, OR10D3, OR2T4, PDE1B, POLR3D, PPP1CB, PRNP, PSMD7, RPL5, SLC7A8, TRIM48, TUBGCP3, VWF

Column: pcbi.1004765.s016.xlsx-A_Reactome_gene_lists-Unnamed_512
Genes (16): DIO1, DTX1, HLA-DRA, NPPA, OR2T5, PDE1C, POLR3E, PPP1CC, PSEN2, PSMD8, RPL6, SLC7A9, TRIM5, TUBGCP4, WASL, ZNF721

Column: pcbi.1004765.s016.xlsx-A_Reactome_gene_lists-Unnamed_513
Genes (17): DIO2, DTX2, HLA-DRB1, NSF, OR10G2, OR2T6, PDGFA, POLR3F, PPT1, PSENEN, PSMD9, RPL7, SLC8A1, TRIM6, TUBGCP5, WDR83, ZNF724

Column: pcbi.1004765.s016.xlsx-A_Reactome_gene_lists-Unnamed_514
Genes (17): DIO3, DTX4, HLA-DRB3, NSMCE1, OR10G3, OR2T7, PDGFB, POLR3G, PPT2, PSMA1, PSME1, RPL7A, SLC8A2, TRIM62, TUBGCP6, YES1, ZNF726

Column: pcbi.1004765.s016.xlsx-A_Reactome_gene_lists-Unnamed_515
Genes (16): DLAT, DUSP1, HLA-DRB4, NSMCE2, OR10G4, OR2T8, PDGFRA, POLR3GL, PRKAA2, PSMA2, PSME2, RPL8, SLC8A3, TRIM68, TYMS, YWHAB

Column: pcbi.1004765.s016.xlsx-A_Reactome_gene_lists-Unnamed_516
Genes (16): DLD, DUSP10, HLA-DRB5, NSMCE4A, OR10G6, OR2V1, PDGFRB, POLR3H, PRKAB2, PSMA3, PSME3, RPL9, SLC8B1, TRIM8, UBA52, ZNF727

Column: pcbi.1004765.s016.xlsx-A_Reactome_gene_lists-Unnamed_517
Genes (16): DLST, DUSP16, HLA-E, NUP107, OR10G7, OR2V2, PDPK1, POLR3K, PRKACA, PSMA4, PSME4, RPLP0, SLC9A1, TYK2, UBB, ZNF729

Column: pcbi.1004765.s016.xlsx-A_Reactome_gene_lists-Unnamed_518
Genes (16): DNM2, DUSP2, HLA-F, NUP133, OR10G8, OR2W1, PEA15, POLRMT, PRKACB, PSMA5, PSMF1, RPLP1, SLC9A2, UBA3, UBC, ZNF730

Column: pcbi.1004765.s016.xlsx-A_Reactome_gene_lists-Unnamed_519
Genes (16): DPEP1, DUSP3, HLA-G, NUP153, OR10G9, OR2W3, PEBP1, POM121, PRKACG, PSMA6, PTEN, RPLP2, SLC9A3, UBA52, UBE2C, ZNF732

Column: pcbi.1004765.s016.xlsx-A_Reactome_gene_lists-Unnamed_520
Genes (15): DPEP2, DUSP4, HMGB1, NUP155, OR10H1, PELI1, POP1, PRKAG2, PSMA7, PTPN11, RPS10, SLC9A4, UBA7, UBE2D1, ZNF735

Column: pcbi.1004765.s016.xlsx-A_Reactome_gene_lists-Unnamed_521
Genes (14): DPEP3, DUSP5, NUP160, OR10H2, PELI2, POP4, PRKD1, PSMA8, PTPN6, RPS11, SLC9A5, UBB, UBE2E1, ZNF736

Column: pcbi.1004765.s016.xlsx-A_Reactome_gene_lists-Unnamed_522
Genes (16): DPYD, DUSP6, HRAS, NUP188, OR10H3, OR2Y1, PELI3, POP5, PSAP, PSMB1, PTPRC, RPS12, SLC9A6, UBC, UBE2I, ZNF737

Column: pcbi.1004765.s016.xlsx-A_Reactome_gene_lists-Unnamed_523
Genes (16): DPYS, DUSP7, HSP90AA1, NUP205, OR10H4, OR2Z1, PHB1, POP7, PSMB10, PTDSS1, PTPRJ, RPS13, SLC9A7, UBE2E1, UBE2N, ZNF738

Column: pcbi.1004765.s016.xlsx-A_Reactome_gene_lists-Unnamed_524
Genes (16): DSE, DUSP8, HSP90AB1, NUP210, OR10H5, OR3A1, PHLPP1, POU2F1, PSMB11, PTDSS2, PVR, RPS14, SLC9A8, UBE2L6, UBE2V2, ZNF74

Column: pcbi.1004765.s016.xlsx-A_Reactome_gene_lists-Unnamed_525
Genes (16): DSEL, DUSP9, HSP90B1, NECTIN2, NUP214, OR10J1, OR3A2, PHLPP2, PPA1, PSMB2, PTEN, RPS15, SLC9A9, UBE2M, UIMC1, ZNF740

Column: pcbi.1004765.s016.xlsx-A_Reactome_gene_lists-Unnamed_526
Genes (15): DTYMK, DVL1, HSPA5, NUP35, OR3A3, PIK3C3, PPA2, PSMB3, PTGDS, RAB7A, RPS15A, SLC9B1, UBE2N, USO1, ZNF746

Column: pcbi.1004765.s016.xlsx-A_Reactome_gene_lists-Unnamed_527
Genes (15): DUOX1, DVL2, HUWE1, NUP37, OR10J4, PIK3CA, PPARA, PSMB4, PTGES, RAC1, RPS16, SLC9B2, UBE2V1, VRK1, ZNF747

Column: pcbi.1004765.s016.xlsx-A_Reactome_gene_lists-Unnamed_528
Genes (16): DUOX2, DVL3, ICAM1, NUP43, OR10J5, OR4A15, PIK3CB, PPARD, PSMB5, PTGES3, RACGAP1, RPS17, SLC9C1, USP18, VRK2, ZNF749

Column: pcbi.1004765.s016.xlsx-A_Reactome_gene_lists-Unnamed_529
Genes (14): DUT, DYNC2H1, ICAM2, NUP50, OR4A16, PIK3CD, PPARG, PSMB6, PTGIS, RAET1E, RPS18, SLC9C2, WAPL, ZNF750

Column: pcbi.1004765.s016.xlsx-A_Reactome_gene_lists-Unnamed_530
Genes (16): DZIP1, EBP, ICAM3, NUP54, OR10K1, OR4A47, PIK3R1, PPM1A, PSMB7, PTGR1, RAF1, RPS19, SLCO1A2, VAV1, WEE1, ZNF75A

Column: pcbi.1004765.s016.xlsx-A_Reactome_gene_lists-Unnamed_531
Genes (14): E2F1, ECHS1, ICAM4, NSD2, NUP62, OR10K2, PIK3R2, PPP2CA, PSMB8, PTGS1, RAP1A, RPS2, SLCO1B1, VCAM1

Column: pcbi.1004765.s016.xlsx-A_Reactome_gene_lists-Unnamed_532
Genes (16): E2F3, ECI1, ICOS, NUP85, OR10P1, OR4A5, PIK3R3, PPP2R1A, PSMB9, PTGS2, RAP1B, RPS20, SLCO1B3, VCL, WRAP53, ZNF75D

Column: pcbi.1004765.s016.xlsx-A_Reactome_gene_lists-Unnamed_533
Genes (15): E2F4, ELOVL1, ICOSLG, NUP88, OR10Q1, PIK3R4, PPP2R2A, PSMC1, PTPMT1, RAP1GAP, RPS21, SLCO1C1, VWF, XPO1, ZNF761

Column: pcbi.1004765.s016.xlsx-A_Reactome_gene_lists-Unnamed_534
Genes (16): E2F5, ELOVL2, IFI16, NUP93, OR10R2, OR4B1, PIN1, PRDM7, PSMC2, RAN, RAP1GAP2, RPS23, SLCO2A1, WDR83, YWHAB, ZNF764

Column: pcbi.1004765.s016.xlsx-A_Reactome_gene_lists-Unnamed_535
Genes (15): ECT2, ELOVL3, IFI27, NUP98, OR10S1, OR4C11, PLA2G6, PRDX1, PSMC3, RAPGEF3, RGL1, RPS24, SLCO2B1, XAF1, YWHAE

Column: pcbi.1004765.s016.xlsx-A_Reactome_gene_lists-Unnamed_536
Genes (16): EDN1, ELOVL4, IFI30, NUP58, OR10T2, OR4C12, PLCG1, PRDX2, PSMC4, RAPGEF4, RORA, RPS25, SLCO3A1, YES1, YWHAG, ZNF77

Column: pcbi.1004765.s016.xlsx-A_Reactome_gene_lists-Unnamed_537
Genes (16): EDN2, ELOVL5, IFI35, NUP42, OR10V1, OR4C13, PLCG2, PRDX5, PSMC5, RASGRP1, RPS26, RXRA, SLCO4A1, YWHAB, YWHAH, ZNF770

Column: pcbi.1004765.s016.xlsx-A_Reactome_gene_lists-Unnamed_538
Genes (16): EDN3, ELOVL6, IFI6, ODAM, OR10W1, OR4C15, PLD1, PRKAA1, PSMC6, RASGRP2, RPS27, SACM1L, SLCO4C1, YWHAQ, YWHAZ, ZNF771

Column: pcbi.1004765.s016.xlsx-A_Reactome_gene_lists-Unnamed_539
Genes (15): EDNRA, ELOVL7, IFIH1, OR10X1, OR4C16, OS9, PLD2, PRKAA2, PSMD1, RASGRP3, RPS27A, SAR1B, SRI, YWHAZ, ZNF772

Column: pcbi.1004765.s016.xlsx-A_Reactome_gene_lists-Unnamed_540
Genes (15): EDNRB, ENO1, IFIT1, OR10Z1, OR4C3, P2RY2, PLD3, PRKAB1, PSMD10, RBCK1, RPS28, SC5D, STEAP2, ZNF773, ZW10

Column: pcbi.1004765.s016.xlsx-A_Reactome_gene_lists-Unnamed_541
Genes (15): EEF2K, ENO2, IFIT2, OR11A1, OR4C45, PABPC1, PLD4, PRKAB2, PSMD11, RBX1, RPS29, SC5D, STEAP3, ZNF774, ZWILCH

Column: pcbi.1004765.s016.xlsx-A_Reactome_gene_lists-Unnamed_542
Genes (15): EFCAB7, ENO3, IFIT3, OR11G2, OR4C46, PAM16, POLR1C, PRKAG1, PSMD12, RCHY1, RPS3, SCAP, TCIRG1, ZNF775, ZWINT

Column: pcbi.1004765.s016.xlsx-A_Reactome_gene_lists-Unnamed_543
Genes (14): EGF, ENOPH1, IFITM1, OR11H1, OR4C5, PAPPA, POLR1D, PRKAG2, PSMD13, REL, RPS3A, SCARB1, TF, ZNF776

Column: pcbi.1004765.s016.xlsx-A_Reactome_gene_lists-Unnamed_544
Genes (14): EGFR, ENPP1, IFITM2, OR11H2, OR4C6, PAPPA2, POLR2E, PRKAG3, PSMD14, RELA, RPS4X, SCD, TFRC, ZNF777

Column: pcbi.1004765.s016.xlsx-A_Reactome_gene_lists-Unnamed_545
Genes (14): EIF4B, ENPP7, IFITM3, OR11H4, OR4D1, PARN, POLR2F, PRKCA, PSMD2, RICTOR, RPS4Y1, SCP2, TPCN1, ZNF778
